Gene lists read by software from the paper's tables and supplementary files (Rummagene). Names were converted to human gene symbols, whatever the organism studied; row order is not kept.

Genes (11): GUSB, HMBS, IL15, IL18, IL1B, IL6, IL7, LITAF, RPL13, TFRC, TNFSF15
Column: 1297-9716-44-10.nxml--RNA_target
Caption: chicken (G. gallus f. dom.) and the zebra finch (Taeniopygia guttata) using MEGA4 (Table **2**)  Sequences of primers used for RT-qPCR and uncorrected (p) sequence distance of obtained pigeon amplicons to chicken mRNAbeta-actinGUSBHMBSRPL13TFRCIL-1IL-6IL-7IL-8IL-12IL-15IL-18IFN-γTGF-β2LITAFTL1A

Paper: PMC3598538
